Paper: PMC8927068
Gene lists read by software from the paper's tables and supplementary files (Rummagene). Names were converted to human gene symbols, whatever the organism studied; row order is not kept.

Column: fcell-10-845232.nxml--Target
Caption: In recent years, the adjustment of HCC-related chemotherapy resistance is shown in **Table 3**  The adjustment of hepatocellular cancer-related chemotherapy resistanceACSL4GPX4NRF2MT-1GROSlysosomalS1RFESLC7A11unknown
Genes (6): ACSL4, GPX4, MT1G, ROS1, SLC7A11, TMBIM4
